Paper: PMC8515000
Source: Rummagene, which extracts columns of genes from supplementary tables. Genes are given as human symbols even where the study used another organism, and not in the table's order.

Column: Table_1.DOC-0-Gene_humen
Caption: Relative protein phosphorylation levels were obtained by profiling 43 specific phosphorylation sites (**Supplementary Table 4**)  Comparsion of level of protein phosphorylation among groups  Click here for additional data file
Genes (13): HDAC7, HDAC4, HDAC3, HDAC11, HDAC9, HDAC2, HDAC1, GAPDH, HDAC5, HDAC10, HDAC8, HDAC6, FFAR2
